Paper: PMC12658691
Gene lists read by software from the paper's tables and supplementary files (Rummagene). Names were converted to human gene symbols, whatever the organism studied; row order is not kept.

Column: ao5c07631_si_001.pdf-2-Assign
Genes (5): C6, C4A, C2, C5, C3
